Paper: PMC6683395
Source: Rummagene, which extracts columns of genes from supplementary tables. Genes are given as human symbols even where the study used another organism, and not in the table's order.

Column: 12964_2019_391_MOESM1_ESM.docx-0-SYMBOL
Caption: Our previous transcriptome studies from LMP**1**  Table S1. Immune Escape Gene signature adapted to the Affymetrix HG-U133_Plus_2 array. Table S2. Immune Escape Gene signature adapted to the HT MG-430 PM Array. (DOCX 32 kb)
Genes (49): ARG1 BTLA CCL2 CCL22 CD163 CD274 CD80 CD86 COL17A1 CSF1 CTLA4 ENTPD1 FOXP3 GDF15 HAVCR2 HGF ICOS IDO1 IDO2 IL10 IL13 IL4 IL6 IL6ST JAK2 KIR2DL3 LAG3 LAIR1 LGALS1 LGALS3 MCL1 MRC1 MSR1 MYC NT5E PDCD1 PDCD1LG2 PIM1 PTGS1 PTGS2 PVR SOCS3 STAT3 TGFB1 TIGIT TIMP1 TNFRSF14 VEGFA VTCN1

Column: 12964_2019_391_MOESM1_ESM.docx-1-SYMBOL; 12964_2019_391_MOESM2_ESM.docx-0-SYMBOL_OK
Genes (47): ARG1 BTLA CCL2 CCL22 CD163 CD274 CD80 CD86 COL17A1 CSF1 CTLA4 ENTPD1 FOXP3 GDF15 HAVCR2 HGF ICOS IDO1 IDO2 IL10 IL13 IL4 IL6 IL6ST JAK2 LAG3 LAIR1 LGALS1 LGALS3 MCL1 MRC1 MSR1 MYC NT5E PDCD1 PDCD1LG2 PIM1 PTGS1 PTGS2 PVR SOCS3 STAT3 TGFB1 TIMP1 TNFRSF14 VEGFA VTCN1
